Paper: PMC7462745
Gene lists read by software from the paper's tables and supplementary files (Rummagene). Names were converted to human gene symbols, whatever the organism studied; row order is not kept.

Column: 41436_2020_840_MOESM8_ESM.xlsx-Sheet1-MYO-SEQ_extended_gene_list
Caption: cases were subsequently analyzed for likely pathogenic variants in a further 260 genes (Table **S2**)  Sup table 2 final
Genes (44): AARS1, AARS2, ABCA1, ACTC1, ACTN2, AIFM1, AKAP9, ALS2, AMACR, AMPD1, ANG, ANK2, ANKRD1, ATL1, ATL3, ATP5F1A, ATP5F1E, ATP7A, ATPAF2, BCS1L, BICD2, BSCL2, C9orf72, CACNA1C, CACNA1S, CACNB2, CASQ2, CHCHD10, CHMP2B, COA8, COL13A1, COL15A1, COQ2, COQ4, COQ6, COQ7, COQ8A, COQ9, COX10, COX14, COX20, COX6A1, MTRFR, POPDC1

Column: 41436_2020_840_MOESM8_ESM.xlsx-Sheet1-Unnamed_1
Caption: cases were subsequently analyzed for likely pathogenic variants in a further 260 genes (Table **S2**)  Sup table 2 final
Genes (43): COX6B1, COX8A, CSRP3, CTNNA3, CYC1, DCTN1, DGUOK, DHTKD1, DNA2, DNAJA3, DNMT1, DSC2, DSG2, DSP, DST, DYNC1H1, EGR2, ERBB4, EYA4, FASTKD2, FBLN5, FBXL4, FGD4, FIG4, FLNA, FOXRED1, FRG1, FUS, GAB1, GAN, GATAD1, GDAP1, GJA5, GJB1, GPD1L, HADHA, HADHB, HARS1, HCN4, HINT1, HK1, HYCC1, RETREG1

Column: 41436_2020_840_MOESM8_ESM.xlsx-Sheet1-Unnamed_2
Caption: cases were subsequently analyzed for likely pathogenic variants in a further 260 genes (Table **S2**)  Sup table 2 final
Genes (43): ELP1, HNRNPA1, HSPA8, HSPB1, HSPB3, HSPB8, IGFN1, ILK, INF2, INPP5K, JPH1, JPH2, JSRP1, JUP, KARS1, KCNA5, KCNE1, KCNE2, KCNH2, KCNJ5, KCNQ1, KIF1A, KIF1B, KIF5A, LAMA4, LAMA5, LITAF, LRSAM1, LYRM7, MACF1, MAP3K20, MBNL2, MED25, MFN2, MGME1, MME, MORC2, MPV17, MPZ, MRPL3, MRPL44, MSTO1, MTMR2

Column: 41436_2020_840_MOESM8_ESM.xlsx-Sheet1-Unnamed_3
Caption: cases were subsequently analyzed for likely pathogenic variants in a further 260 genes (Table **S2**)  Sup table 2 final
Genes (44): CAVIN4, MTO1, MYBPC1, MYH6, MYL2, MYL3, MYLK2, MYOZ2, NAGLU, NDRG1, NDUFA1, NDUFA11, NDUFAF1, NDUFAF2, NDUFAF3, NDUFAF4, NDUFAF5, NDUFB11, NDUFB3, NDUFB9, NDUFS1, NDUFS2, NDUFS3, NDUFS4, NDUFS6, NDUFV1, NDUFV2, NEFH, NEFL, NEXN, NGF, NPPA, NRAP, NTRK1, NUBPL, NUP155, OBSCN, OPTN, PALMD, PAXBP1, PDK3, PDSS1, PDSS2, PIEZO2

Column: 41436_2020_840_MOESM8_ESM.xlsx-Sheet1-Unnamed_4
Caption: cases were subsequently analyzed for likely pathogenic variants in a further 260 genes (Table **S2**)  Sup table 2 final
Genes (43): PET100, PFN1, PKP2, PLEKHG5, PLN, PMP22, POGLUT1, PRDM12, PRPS1, PRX, PYROXD1, RBM20, REEP1, RYR2, SBF1, SBF2, SCN11A, SCN1B, SCN3B, SCN4B, SCN5A, SCN9A, SCO1, SDHA, SDHAF1, SDHD, SETX, SH3TC2, SIGMAR1, SLC18A3, SLC52A2, SLC5A7, SLK, SMYD1, SNAP25, SNTA1, SOD1, SPG11, SPTLC1, SPTLC2, SQSTM1, SRF, SRPK3

Column: 41436_2020_840_MOESM8_ESM.xlsx-Sheet1-Unnamed_5
Caption: cases were subsequently analyzed for likely pathogenic variants in a further 260 genes (Table **S2**)  Sup table 2 final
Genes (40): MYMK, PIK3R4, SUCLG1, SURF1, SYNM, SYNPO2, SYT2, TACO1, TBK1, TDP1, TFAM, TFG, TGFB3, TLN1, TLN2, TMEM126B, TMEM70, TNNC1, TNNI3, TNNT2, TPM1, TRIM2, TRIP4, TRPV4, TSFM, TTC19, TTR, TUBA4A, TYMP, UBQLN2, UNC45B, UQCC2, UQCC3, UQCRB, UQCRC2, UQCRQ, VAMP1, VCL, WNK1, YARS1

Column: 41436_2020_840_MOESM9_ESM.xlsx-Sheet1-Gene
Caption: and 0.12-kb deletion in SGCD and SGCG, respectively, in two unrelated patients each (Table **S3**)  Sup table 3 final
Genes (12): CAPN3, DES, DMD, DYSF, EMD, FHL1, LPIN1, SGCA, SGCB, SGCD, SGCG, TRIM32

Column: 41436_2020_840_MOESM10_ESM.xlsx--Gene
Caption: Fig. 3a, b. The 865 variants were accounted for by 520 distinct variants (Table **S4**)  Sup table 4 final
Genes (87): ACADVL, ACTA1, AGL, ANO5, ATP2A1, BAG3, CACNA1S, CAPN3, CAV3, CHRND, CLCN1, COL12A1, COL6A1, COL6A2, COL6A3, COLQ, CPT2, CRYAB, DES, DMD, DNAJB6, DNM2, DOK7, DPM3, DYNC1H1, DYSF, EGR2, ETFDH, FHL1, FKRP, FKTN, FLNC, GAA, GBE1, GFPT1, GMPPB, GNE, GYG1, HACD1, HNRNPA1, HNRNPDL, HSPB1, HSPB8, INPP5K, LAMA2, LMNA, LPIN1, MATR3, MGME1, MME, MTM1, MYF6, MYH14, MYH7, MYMK, MYOT, NEB, PFKM, PGK1, PHKA1, POGLUT1, POLG, POMK, POMT1, POMT2, POPDC1, PRPS1, PYGM, PYROXD1, RAPSN, RYR1, SCN4A, SELENON, SGCA, SGCB, SGCG, SMCHD1, SYNE2, TCAP, TNNT3, TPM2, TRAPPC11, TRIM32, TTN, TTR, VCP, VMA21

Column: 41436_2020_Article_840.nxml--Gene
Caption: Using the World Muscle Society gene table (http://www.musclegenetable.fr/) we generated a list of **1**  Breakdown of genes in which suspected causal variants were identified in the MYO-SEQ cohortHSPB1aHSPB8aINPP5KaLPIN1MATR3MGME1aMMEaMYF6MYH14NEBPFKMPGK1POLGPTPLASYNE2TMEM8CaTNNT3TPM2TTRaVCPVMA21
Genes (22): ANO5, CAPN3, CAV3, COL6A1, COL6A2, COL6A3, DES, DMD, DYSF, FKRP, FLNC, GAA, LAMA2, LMNA, MYH7, POMT2, RYR1, SGCA, SGCG, SMCHD1, TRIM32, TTN

Column: 41436_2020_Article_840.nxml--Gene_1
Genes (20): ACTA1, AGL, ATP2A1, CLCN1, COLQ, DNAJB6, DNM2, FHL1, GMPPB, MTM1, MYOT, PHKA1, POMK, POMT1, PYGM, RAPSN, SCN4A, SELENON, TCAP, TRAPPC11

Column: 41436_2020_Article_840.nxml--Gene_2
Genes (16): ACADVL, BAG3, CHRND, COL12A1, CPT2, CRYAB, DOK7, DPM3, ETFDH, FKTN, GBE1, GFPT1, GNE, GYG1, HNRNPDL, SGCB

Column: 41436_2020_Article_840.nxml--Gene_3
Genes (14): HACD1, LPIN1, MATR3, MYF6, MYH14, NEB, PFKM, PGK1, POLG, SYNE2, TNNT3, TPM2, VCP, VMA21

Column: 41436_2020_840_MOESM7_ESM.xlsx-Sheet1-MYO-SEQ_gene_list
Caption: as described previously.8 Data were first filtered for variants in 169 NMD-causing genes (Table **S1**)  Sup table 1 final
Genes (41): ABHD5, ACADS, ACADVL, ACTA1, AGK, AGL, AGRN, ALG13, ALG14, ALG2, ANO5, ATP2A1, B3GALNT2, BAG3, BIN1, CAPN3, CAV3, CCDC78, CFL2, CHAT, CHKB, CHRNA1, CHRNB1, CHRND, CHRNE, CHRNG, CLCN1, CNBP, CNTN1, COL12A1, COL6A1, COL6A2, COL6A3, COLQ, COX15, CPT2, CRYAB, DAG1, DES, DMD, DNAJB6

Column: 41436_2020_840_MOESM7_ESM.xlsx-Sheet1-Unnamed_1
Caption: as described previously.8 Data were first filtered for variants in 169 NMD-causing genes (Table **S1**)  Sup table 1 final
Genes (43): CRPPA, DNM2, DOK7, DOLK, DPAGT1, DPM1, DPM2, DPM3, DYSF, EMD, ENO3, ETFA, ETFB, ETFDH, FAM111B, FHL1, FKBP14, FKRP, FKTN, FLNC, GAA, GBE1, GFPT1, GMPPB, GNE, GYG1, GYS1, HNRNPDL, IGHMBP2, ISCU, ITGA7, KBTBD13, KCNJ2, KLHL40, KLHL41, KLHL9, LAMA2, LAMB2, LAMP2, LARGE1, LDB3, LDHA, LIMS2

Column: 41436_2020_840_MOESM7_ESM.xlsx-Sheet1-Unnamed_2
Caption: as described previously.8 Data were first filtered for variants in 169 NMD-causing genes (Table **S1**)  Sup table 1 final
Genes (43): CAVIN1, HACD1, LMNA, LPIN1, LRP4, MATR3, MEGF10, MSTN, MTM1, MTMR14, MTTP, MUSK, MYBPC3, MYF6, MYH14, MYH2, MYH3, MYH7, MYOT, NEB, OPA1, ORAI1, PABPN1, PFKM, PGAM2, PGK1, PGM1, PHKA1, PLEC, PNPLA2, POLG, POLG2, POMGNT1, POMGNT2, POMK, POMT1, POMT2, PREPL, PRKAG2, PYGM, RAPSN, RRM2B, RYR1

Column: 41436_2020_840_MOESM7_ESM.xlsx-Sheet1-Unnamed_3
Caption: as described previously.8 Data were first filtered for variants in 169 NMD-causing genes (Table **S1**)  Sup table 1 final
Genes (39): RXYLT1, SCN4A, SELENON, SGCA, SGCB, SGCD, SGCG, SIL1, SLC22A5, SLC25A20, SLC25A4, SLC52A3, SMCHD1, STAC3, STIM1, STIM2, SUCLA2, SYNE1, SYNE2, TARDBP, TCAP, TIA1, TK2, TMEM43, TNNI2, TNNT1, TNNT3, TNPO3, TOR1AIP1, TPM2, TPM3, TRAPPC11, TRIM32, TTN, UBA1, VAPB, VCP, VMA21, YARS2
